Source: Rummagene, which extracts columns of genes from supplementary tables. Genes are given as human symbols even where the study used another organism, and not in the table's order.

Genes (20): PON1, APOA1, ITIH1, PON3, SPP2, PPBP, SERPINC1, FCGBP, APOA4, KNG1, PGLYRP2, APOL1, ITIH2, GC, SERPIND1, A2M, SELENOP, LUM, CFH, FN1
Column: JCSM-14-439-s003.xlsx-BR0_vs_BR10_avg-Unnamed_6
Caption: at BR10. Eight proteins were significant hits in both comparisons. (Figure 2A and Table **S5**)  Table S5. Significant hits from paired t‐test significant. Proteins significant in both comparisons are highlighted in yellow  Click here for additional data file

Genes (32): AZGP1, LGALS3BP, FGA, A2M, S100A9, KNG1, TENM4, CLU, ITIH2, VWF, APOL1, C8A, LRG1, SERPING1, APOM, APOE, FN1, PON1, F11, CD5L, PRG4, C1R, C1QA, SERPINA6, SERPIND1, KLKB1, CST3, ATRN, FGB, APOA1, C1QC, CFH
Column: JCSM-14-439-s003.xlsx-BR0_vs_BR10_avg-Unnamed_15

Genes (386): APOM, CFHR3, MAN2A1, PCOLCE, EFEMP1, SLC25A11, SAA2, CP, C1QA, ANG, CDH1, SERPINF1, SYN1, SELENOP, GRN, C3, GLUL, C1RL, IL1RAP, CACNA2D1, PON3, PLG, APOD, CFHR1, APOC4, C7, HPR, TTR, SFTPB, MCAM, HRG, RAB3A, CFH, SERPINA11, AKR1C2, PON1, PRDX2, RPLP2, PLTP, COLEC11, APOC3, CETP, CDH2, SERPINA4, NCAM1, ITGB3, CD109, DAG1, FERMT3, TGFBI, HYOU1, RBP4, SPP2, SPARCL1, ICAM1, CAT, FBN1, GNPTG, DPYSL3, THBS4, PGLYRP2, IGFBP4, PTPRG, FGG, ENO1, PROS1, CDH6, ADAMTSL4, LYZ, LUM, IGFALS, TF, NEFM, HPX, ITGB1, ATP1A3, PAM, TGOLN2, RNASE4, HSPD1, PFN1, PEPD, ENPP2, LYVE1, DDX21, APOF, C4B, MAPT, C4BPB, CFI, MMP2, PRDX6, PTPRJ, C8A, KLKB1, C2, MMRN2, SOD3, COL6A1, CD163, CD99, CHGA, CRISP3, F13B, HSP90AA1, VCAM1, PVR, NRP1, MST1, CDHR5, MASP1, LRG1, LCN2, AGT, INHBC, C16orf46, HBB, CNTN1, HP, FCGBP, AZGP1, ITIH3, RPS9, H4C1, HSPA5, F9, FGB, CST3, RNASE1, IL6ST, CDH13, PROCR, FCN3, GSR, ITIH1, TENM4, DPYSL2, IGFBP3, USP7, GPX3, CHL1, F5, CFP, ECM1, CPN2, PROC, C5, SERPIND1, C4A, COL18A1, LDHB, FN1, CPN1, CKB, A2M, LOC102724971, PCSK9, APOE, CA1, CFD, ASPM, APOC1, LRP1, ACTN1, GPLD1, BASP1, TFRC, MEGF8, SRGN, MBP, APOL1, HLA-B, BPGM, ATP5F1A, SCGB3A1, STXBP1, HEG1, NEO1, PTMA, SAA1, LDHA, SERPINA7, PDIA3, CRTAC1, ASPN, ABI3BP, APOH, ADIPOQ, ORM1, HBD, IGFBP6, IGLL1, ANGPTL3, QSOX1, MBL2, LCAT, BTD, PTPRF, CLEC3B, LAMP1, KNG1, MMP9, TLN1, CFHR4, FGA, FBLN1, ALDOB, HSP90B1, VNN1, LGALS1, LRRC46, MMRN1, SLC3A2, AFM, PSMA6, APOB, C6, CD14, F11, B2M, CSRP1, CTSB, ALDOA, HNRNPA2B1, IGFBP7, F13A1, HABP2, PROZ, LTF, ITIH2, MASP2, CFL1, IGF2, FCGR3A, RAN, GAPDH, CTBS, SERPINF2, OAF, APP, UCHL1, BPIFB1, SERPING1, VCL, COMP, PCYOX1, CAVIN2, SERPINC1, C4BPA, DPP4, APMAP, ENG, PLA2G7, ATP6V1A, CD5L, APCS, LPA, GOT1, GLIPR2, OLFM1, IGFBP5, LCP1, HLA-C, BST1, ADAMTS13, C1QC, ORM2, CPS1, BCHE, HLA-A, FLNA, IGF2R, CKM, SERPINA6, C8B, TFPI, ATRN, GP1BA, SHBG, FGFBP2, ACO2, LAMB1, FETUB, ANTXR2, CD44, CA2, PKM, A1BG, SERPINA1, APOA2, TAGLN2, PLXDC2, SELL, YWHAZ, CD80, ATP5F1B, KIT, PPBP, TNC, HSPG2, AMBP, F7, HBA1, MDH1, ITIH4, CLU, F12, IGFBP2, NID1, CST6, CAMP, PRG4, F2, AHSG, PLP1, ALB, DNM1, VPS29, C9, CFHR5, PSAP, PZP, TKT, DPEP2, NOTCH2, APOA1, TIMP2, LTBP1, GGH, COLEC10, F10, PTGDS, PODXL, DSG2, MYH9, CFB, PPIA, APOA4, G6PD, GC, RTN4RL2, CPB2, MAN1A1, TUBB4B, LBP, GP5, RARRES2, CNDP1, LAMP2, VTN, VASN, SPARC, CRP, COL6A3, MDH2, S100A9, CDH5, SERPINA10, NEFL, PF4, SERPINA5, GDI2, C1S, HGFAC, EEF1D, VWF, PIGR, PF4V1, FCN2, CLTC, EML5, DBH, ALCAM, ANPEP, LGALS3BP, CSF1R, SOD2, PI16, CFHR2, C8G, C1R, SERPINA3, SSC5D, MINPP1, C1QB, CD93
Column: JCSM-14-439-s004.xlsx-Table_S2_bed_rest-Unnamed_100
Caption: 10 young healthy volunteers undergoing ten days of continuous bed rest (Tables S1 and **S3**)  Table S3. Proteomic data for bed rest cohort. Data are LFQ intensity Log2  Click here for additional data file

Genes (375): NID1, APOC3, SOD3, SERPINA1, INHBC, HRNR, KRT2, LAMP2, IGF2R, ENO1, H6PD, RPS5, HSP90AA1, APMAP, PVR, DPP4, SLC38A10, F7, CYB5A, SAA2, APOA1, LTBP1, LOC102724971, CRP, PDZD7, CA1, HP, C4BPB, APP, TOR3A, IGFBP5, IGLL1, CFD, PGD, HBD, C7, SLC1A3, SCGB3A2, HSPA8, VPS13A, FGB, APOB, C6, HABP2, PLEK, SERPINA6, QRICH2, F13A1, F13B, PIGR, TCF20, KRT1, CD99, C1QC, LGALS3BP, ANXA1, C4A, MDH1, SPARCL1, KRT9, GOLM1, OSMR, FTL, FAH, SERPINF2, CD84, APOC4, CDH1, CAT, VCAM1, CD5L, ALDOA, AGT, SELENOP, PLTP, ADRM1, PSMC5, PSMD3, GNPTG, SPP2, ENPP2, OGN, C2, PAM, B2M, CD80, B3GNT2, P4HB, PCOLCE, LPA, PSMA1, CFHR3, CHMP1B, PTMA, ATRN, RFX7, CETP, ALB, LCAT, PTPRG, SERPINA4, CCDC126, SMARCA1, GLYATL1, CHL1, ADAMTS13, APOA5, PI16, SERPINA10, MDH2, SERPIND1, PON3, F5, LRP1, MEGF8, PTGDS, KNG1, VWF, FN1, NRP1, CFHR1, MSN, CD44, CPN2, ABAT, EFEMP1, C8B, HIGD2A, PEPD, IHH, RNASE4, HBA1, QSOX1, MMP2, CLEC3B, NAV1, ZNF573, CDHR2, PPP2R1A, AZGP1, APOM, NCAM1, C8A, TENM4, ORM1, IGFBP3, MCAM, C5, KRT10, HSPA4, PSMC1, AMBP, APOA4, CPN1, ANTXR2, TNXB, CFI, VTN, OAF, TLN1, VNN1, MBL2, LRG1, TTN, GC, TFRC, APOE, ALCAM, COL6A3, LCP1, CD14, GSR, PPIA, IGFBP6, CNDP1, ARMH4, KLKB1, ATP5F1B, CDH13, PGLYRP2, TTR, PLXDC2, IGFBP2, CCT2, FUNDC2, PCSK9, ICAM1, C4BPA, ZW10, C1RL, CLN3, POSTN, APOA2, HLA-A, GGH, UBR4, SERPINC1, ECM1, ANG, FCN3, F11, ADA2, ITIH2, TEKT4, RAN, A1BG, PRG4, CALR, NPM1, SLC4A1, MINPP1, ITIH3, PLA2G7, PSMD13, C9, MST1, MYH9, THBS4, PKM, SV2A, CCT6A, FGA, F12, FCGR3A, CAP1, SERPINA5, SERPINA3, CPB2, SPARC, CD109, C4B, F2, AP3B2, CTBS, LHX3, PLG, PON1, INHBE, FETUB, FCN2, HSPA5, LBP, MASP2, DSG2, CFH, COLEC12, BTD, A2M, CRISP3, HSPG2, ECM2, ACE, PARVB, VCL, F9, PTPRJ, HINT1, MRC1, DBH, HAGH, GP1BA, COL18A1, SERPINA7, CFB, PROS1, CLU, CACNA2D1, SAA1, PROC, PCYOX1, PROCR, HPR, C8G, SOD1, HPX, GPX3, FCGBP, SLC4A4, VKORC1, MGA, AFM, ANGPTL3, HRG, BCHE, SHBG, ORM2, FGG, F10, CSTB, APOF, CALU, C1S, MMRN1, PRDX6, ITIH1, APOL1, S100A12, SLC3A2, CNTFR, CRTAC1, CST3, RBP4, DMKN, IL1RAP, ANPEP, TF, APCS, PROZ, LTF, RPS2, HADHA, MAOB, C1R, ITGB1, PFN1, SBSN, C3, CDH5, IGFALS, PDIA3, CA2, CCDC73, MAN1A1, COL6A1, BLVRB, TPI1, CP, PPBP, ETFA, ADIPOQ, APOC1, KPNB1, SERPING1, PTBP1, VPS35, SOD2, PRDX2, VILL, TNC, GSN, GPLD1, TXNDC15, IGL, FLNA, AHSG, PDIA4, ECH1, LYZ, GP5, HSPD1, TGFBI, THBS1, C1QA, SPTA1, BST1, FBLN1, GAPDH, SERPINF1, HGFAC, APOH, PZP, APOD, S100A8, SEMA4B, C1QB, LUM, ITIH4, PNP, STAT1, LGALS3, S100A9, HSP90B1, MASP1, VASN, HBB
Column: JCSM-14-439-s001.xlsx-Table_S4_bed_rest-Unnamed_41
Caption: cancer patients, seven with cachexia and seven without, and 14 controls (Tables S2 and **S4**)  Table S4. Proteomic data for cancer patients. Data are LFQ intensity Log2  Click here for additional data file

Paper: PMC9891930
